Gene lists read by software from the paper's tables and supplementary files (Rummagene). Names were converted to human gene symbols, whatever the organism studied; row order is not kept.

Genes (191): CEP162, STMN2, ANKRD27, DPP6, ELK1, ZBTB20, RSF1, HAT1, POLR1H, SRRM4, SPECC1, ACOT11, FANCL, USP31, BPNT1, NRSN1, SLC5A7, APAF1, AGPAT4, G2E3, BCAR3, CAMK2D, ZRANB2, NBPF3, NADSYN1, AKT3, APPL1, STX2, WDR86, GSDMB, TMED4, MARK4, EPB41L4B, ARHGAP17, INVS, RAB3GAP1, TLX1, IFT56, ONECUT1, DLGAP1, ATAD1, ARHGAP32, SCFD2, SIDT2, TRAPPC12, PHF12, RCBTB1, NRP2, ZNF611, KIF26B, HS6ST3, CCDC198, SPEN, A4GALT, NEK4, ARID4A, NBPF11, SEC24B, SERGEF, ARSA, EHMT1, LRRC27, OPCML, SLC67A2, RAI2, B4GALT4, HECW1, HS3ST2, GTF2IRD2, INF2, SEC22B, CTNNA2, RASA4, CCDC33, PLPBP, LIPA, CTBS, CASD1, WDR33, SETD1A, VSTM4, FANCC, NYAP2, SIN3B, ETV5, CYREN, DOCK1, PCBP3, ZNF665, ST7, FAM167A, GOSR1, MFNG, ST6GALNAC5, PIGN, SLIT3, RET, TRPV1, ACER3, SLU7, SIX3, BCL2L11, AACS, CPE, COQ2, PCDH11X, SRCIN1, E2F1, POT1, ZNF214, PDE4D, PRKAR1B, PSPH, EEFSEC, GPR146, ZNF865, GPRASP3, DLEU7, RNF144A, FRMD4B, SLC9B2, SRBD1, ASPHD1, CAPN7, DLC1, PALS2, FBXL2, PIGX, KLF12, COL4A6, NUTM2D, ST7L, RILPL1, ADAT1, ARHGAP26, ALK, RANBP17, PTPRN2, HGH1, BRD9, ABLIM2, ENDOV, RIPK1, FGF9, ZDHHC17, CDCA3, PNISR, ZKSCAN7, STN1, IDE, DUS2, PATJ, RFTN2, PLXDC2, PRRT1, MBNL2, DNAJC25-GNG10, HP1BP3, CEP76, ARHGAP22, ZNF771, PHF2, SYNJ2, CNPY3, BRINP2, LRRC3B, CSMD2, HIF1AN, TIMCC, SHLD1, TRNT1, RBM27, ABCD2, MCEE, HHIPL1, NOTCH2NLC, ADCY8, ZDHHC24, INPP5A, AOPEP, AKAP10, GAR1, WSCD2, FBXW8, ADARB2, DRAM2, GLE1, THOC2, MED14, TCP11L2, TAOK3
Column: 41593_2025_2050_MOESM3_ESM.xlsx-Supplementary_Table_2-gene_name

Genes (2294): GRIK1, DCLRE1C, H2BC11, GPR173, KLC1, MORN1, ZNF777, NAAA, CDHR3, DCN, RFTN1, ATP2C1, SECISBP2, TENM3, RFC3, LMBR1, CREB3L4, LRRC28, DNAJC21, SYNPO, GPATCH2, NRXN1, ZFAND1, CHST15, SARNP, CSNK1G3, ZFP30, AK7, NSMF, CENPL, CLSTN2, DCAF4, SLC20A2, ST8SIA4, ST8SIA2, SFXN4, ZSWIM9, NLGN3, FRYL, SLC35F5, ARHGEF7, SYNGR3, PIP4P2, GNGT1, OSBPL5, TRIM35, PROSER3, DIPK1A, SLC4A5, RBM39, WNT2B, RBMX, CDK5RAP1, NOM1, MAP3K21, RAB18, ZKSCAN5, ZNF786, RAD51B, RBMX2, SLC35E3, CDH9, SCLT1, KBTBD2, PDE7A, ATF7, CD99, PMFBP1, CYP20A1, TACO1, LNPK, ASTN1, AGTPBP1, SPRYD4, PAK3, GGNBP2, ITFG1, POMP, TMEM240, NDFIP1, MAP6, WDR19, SH3D19, SPATA24, RABGAP1L, MPPED1, EPC2, FAH, CLPB, ALKBH3, EXOSC5, RUFY3, MKRN3, CNNM3, SSR3, KIAA0586, RACGAP1, KIF11, ANKRD49, AIG1, ATP8B3, TRMT13, VEPH1, EDIL3, MAST1, ACOT9, RALY, LRRFIP1, KLHL5, SGMS1, ZNF879, NUDT9, CCSER1, GDAP2, GVQW3, PRDM13, PSMD12, MAP3K20, ADAM23, PARL, TCERG1, FAM124A, PCCB, PIGL, CHM, RABEPK, ZNF3, FBXO38, TCF25, POU4F1, ASH2L, RBBP8, ZNF583, SYMPK, SLC17A6, ZNF254, GABRA2, VOPP1, STEAP3, ACOT8, CIP2A, USP35, ZNF726, LDB1, RYK, ARMC2, ZNF431, ZNF253, WDFY3, ACYP1, ZNF570, ZNF93, RPS13, TRMT2B, ADCYAP1R1, CNTFR, EFCAB11, GRAMD4, SRSF12, NGFR, ABCE1, MBD2, IAH1, RIMBP2, NLE1, NUP88, CCDC88A, TMEM222, BMPR1A, GRID2, TTLL1, ITPRID2, MSANTD2, TBC1D19, R3HCC1, MICALL1, SEM1, MRPL36, DEF8, TAF15, ZBTB35, MYOZ3, ZSCAN20, AHI1, SPTBN2, EPHA10, CNBP, RAB3GAP2, ZNF785, PDE4DIP, ZNF560, HMGCL, SEMA3E, WWP2, KCNMB2, ATP2B3, NIPA1, ZNF398, DYNC2LI1, ASS1, MAP3K4, FBXO34, KCNH2, LRP11, TMEM38A, FAM81A, HCFC2, KLHL7, LAMP2, PPP1R26, NDUFAF2, ARHGEF1, KCNH5, ZNF345, CUL9, CCDC125, ZBTB14, SNX11, ZNF599, BUB1, DGKI, MAP6D1, KLHL13, BCL2L2, STAMBP, TMEM151A, ARMCX5-GPRASP2, KCNQ2, HDAC8, HACE1, ZDHHC14, PDCD10, TNPO1, KCNB2, ZFYVE16, GPR19, PRDM2, FAM149A, ODR4, PGLS, SHF, ANKRD36B, INTS10, NTNG1, WNT3, MTERF4, TANGO2, SLC6A9, WASF2, NECAP2, MYT1L, MAPK12, RBM4B, PGBD1, RPH3AL, AASS, GRIP2, WNK2, PAXBP1, WDR75, LRP6, NBPF1, TSFM, METRN, DUSP7, MTMR8, RNF213, SCN7A, ZNF487, ZCCHC4, AFDN, PCBD2, TUBGCP5, ZNF227, MRNIP, PSMD3, DCTN6, MIB2, PIN4, STRA6, ANKRD28, ERAP1, F11R, MRPS10, CEP44, AP2S1, MZT2A, RPN2, GCN1, RNF149, RAPH1, TRIM44, DCP1B, DLG4, TOR1A, ZKSCAN4, TMX3, UGT8, SNTA1, GNAS, ACVR2A, PRKRIP1, CNOT7, EXD3, MRTO4, ATXN10, VSIG10L, CNTRL, ZNF565, ZSCAN2, ANKRD16, SMARCC1, SYT9, TOP3A, ADARB1, CRHR1, FMC1, ZNF518B, STYXL1, CDK5RAP2, SNX24, BRI3, GYG2, PCOLCE2, CRLF1, SUCLA2, ZFYVE28, PRAG1, DCUN1D3, LIMK1, ZNF138, SCHIP1, EPS15L1, MRPL23, PHKG2, CCDC92, CHMP5, UBAC1, FBXO31, JPH3, TM9SF2, TLX2, C2orf68, CREG2, KAT2B, ZNF174, CLHC1, ACTR5, SLC25A12, GATB, ABITRAM, UIMC1, ZFAND4, MSTO1, BRCC3, TCF15, SNTG1, RAB5A, SART1, SMAD4, FANCA, CRBN, PCMTD1, ARMH3, ACAD11, VWC2L, PLEKHA5, ASTN2, RBM26, GXYLT1, ANKRD11, CLSPN, REPIN1, KAZALD1, GALK2, UGGT2, MTRES1, ZNF20, ADCY7, NFYA, ERCC6, TERF2, DYM, ZNF85, ATP6V1E2, COL6A2, LETM1, DPP10, STK25, ECHDC3, MZT2B, EVL, DUSP15, RUVBL1, GPKOW, MARK1, FDPS, RBFOX2, AKAP12, SCAMP3, RAG2, RSPH14, FASTKD4, ZFP28, LIN52, PCSK6, FGL1, GK5, GIT2, MELK, PNKD, SPEG, SOS1, STT3A, GAREM2, MFSD11, ZNF491, NRBF2, RNPS1, CRB1, KANTR, PXMP2, MAT2A, ARL16, CCDC90B, MBTPS2, MECR, MFSD12, GCLC, AKAP11, DSE, NME6, DTWD1, THEM4, USP21, ZNF569, ZNF404, SQSTM1, TOP2B, FAIM, FAN1, ARNT, TAF1, SEPTIN8, PRKD3, CNTNAP1, LRP4, SNAPC3, MTAP, OBSL1, AAGAB, ANTXR1, CHCHD7, WWC2, TMSB15B, ZRANB1, AK9, UBR3, FCF1, COG5, WNT5B, NEURL1, RPL39L, TCEAL3, UBE2D4, FAM20C, ATF5, POLR3C, PRPF6, TBC1D31, DDR1, RALGPS2, RBM14, PRSS23, TRAF2, RNASEH2A, TMEM128, DOCK7, PAK1, ZNF79, SRGAP2, DPH6, ZNF334, GCFC2, DNPEP, L3MBTL1, ZNF346, NBPF9, RPL30, ZNF655, COCH, NEIL2, ITPRIPL1, GALNT11, CNIH3, TMEM44, SPIDR, BICDL1, ZNF382, ZNF248, KIRREL3, MAPRE1, STKLD1, SLC38A9, FBXO17, BRD7, CACNA1G, TMEM25, SERF1B, LYPLAL1, ZNF792, COXFA4L2, ARL6IP6, CREBZF, RBMS3, LRRFIP2, GAMT, RRAS2, SLC2A13, CLNS1A, CAMKV, CPT1C, CBLB, NFX1, CCDC102B, FAHD2A, ERCC6L2, RPF2, CYB5D2, CSTF1, PPFIBP1, CYP2R1, PGGT1B, RORA, NLK, SLC25A24, PTPN13, AKNA, BFAR, DNAJC7, TRIM7, ZNF233, INPP4A, ANKRD39, ASPH, POLR2F, CWC27, PTPN4, RNASET2, SPDL1, TRIOBP, MTERF1, ZNF454, KCNC1, BNIP1, MTHFSD, OPTN, RAB9A, NCAPG, ZBED4, EXPH5, ZC3H14, KCTD16, SEC14L1, BTD, TMEM41A, CBFB, FBN1, ZNF287, REEP3, RNFT1, DFFA, NUP37, GGA2, SCN3A, TOR1AIP2, ZNF544, AP5M1, CAAP1, CYBA, SLC37A3, ANKRA2, C2CD5, NDST4, BLOC1S5, PDE3B, TZMP1, EMB, ASAH1, GATA4, MRPL43, ZNF606, VTI1A, ERP44, TDRD3, TTC17, FARP1, TMUB2, ZNF83, GARNL3, MASP1, GPATCH11, MGAT4C, FAM120B, KALRN, COPS7B, MMD, TAF1A, HMX1, GTF2H1, LRRC24, RBCK1, RFX2, MCCC1, SEMA5B, EMC7, TYW5, SOBP, PCGF5, MPND, GART, SNX12, NOL4, SLC35D2, ZNF644, CROT, CCDC82, HNRNPD, KIAA0408, ZNF626, UNCX, SHC2, ST8SIA1, GFOD1, PPA2, DIDO1, XPA, TPK1, DNAH14, ZNG1A, TVP23B, TSTD2, CCDC91, PRMT8, SVBP, STIM2, MPI, POLD3, SLC25A26, SLC6A11, DUSP18, SLC12A5, RRM2, CARF, RMP24, BTAF1, DPYSL5, NTRK2, UNC50, DZIP1, ZNF672, ZNF814, BDKRB2, LYSMD4, MLLT10, SLMAP, MBOAT2, ZNF778, PSMA1, SYT7, POC1A, NCAM2, RPAP3, NAIP, KCNH8, SLC35F6, RNF34, ARIH2, GAK, VWCE, ZNF586, RAB4B, ZNG1B, MKNK1, PHYKPL, STK32C, PWWP3A, EIF4G3, ZNF528, KLHL20, HDAC4, PSMD1, SF3B6, HERC2, ZNF749, ERCC5, TRMT11, MBD5, SSBP1, TMEM33, NKAIN3, ARHGEF17, INKA2, CHST1, GNAO1, SOS2, ERGIC3, NAGLU, PREPL, USB1, ITPA, LRRC7, BOK, THADA, PIK3CB, FUZ, SVIP, CYP4V2, DMXL1, BCHE, PANK2, EXOC6B, ZNHIT3, ROCK1, WWC3, MYH15, MPHOSPH10, RPS24, THEM6, PCED1A, YAE1, MPP3, MTPAP, CRYZL1, PCDH10, SDAD1, FAM185A, MINDY3, PPP4R3B, MRPL15, DENND1A, MFF, IRAK1BP1, CBX6, OGDHL, PRMT9, PRSS12, BPNT2, EXOC7, UBIAD1, GPN2, CCDC171, SPATS2, GANC, NDUFA2, NUCB2, RALBP1, ATP9B, ING3, MSL3, SETMAR, SPA17, SYN2, PHAX, CDK2AP1, RTKN, YAF2, DDX19A, CCDC34, GSS, TGS1, SNAP91, CAMTA1, KATNIP, ZEB2, PRPF39, NEK1, GOLPH3L, ZMYM2, CRELD1, TAF1B, TBCEL, LEPROTL1, CFAP20DC, PCDH7, LNP1, PLEKHA8, CMTR2, NBPF15, THUMPD2, SLC38A10, CIRBP, SRRM3, ZBTB25, ENDOD1, TMEM165, ZNF549, SYS1, TRAPPC10, SENP5, ASIC4, KANK1, CACNG4, GRM7, ENSA, ZNF449, CWF19L2, TOMM40L, QKI, FBRSL1, TEX9, EIF2B1, COMMD10, STARD10, SLC25A32, ZNF765, ZNF534, ZNF429, TMEM209, ADAMTS7, NTM, SPIN1, LCOR, MTF2, NPEPL1, ZNF44, GRSF1, CPNE7, FAM222A, COX7B, CDH7, GPC6, ACBD6, PIK3C2G, RABGEF1, TMEM68, SNX32, TMEM223, MPST, TRHDE, TMEM134, PSIP1, TMEM106C, SMG5, NFASC, ARK2C, B4GALT2, PDCD2, NRGN, SSBP2, NSMCE2, BLOC1S6, SRSF7, USE1, FKBP15, JMJD6, NISCH, SWT1, MRI1, BACH1, GEMIN4, ADD2, RBBP4, NRXN3, CCDC85A, HNRNPLL, FEZ1, CCDC144A, NQO2, TOM1L1, ELF2, CCDC157, NCOA5, PIEZO2, HCN4, ACAT1, PHTF1, HSDL1, ACSF2, FRAS1, PDE9A, ANKRD36C, PTGR1, HAND2, DCTD, NUP43, FUBP3, NECTIN2, NUP210, KATNAL2, MVP, POLR2J3, MRPS28, MELTF, ARMC9, OXA1L, OPRM1, GORASP2, PHF10, PCDH9, NAALAD2, UBE2E3, DPH5, CIZ1, SLC25A53, CDK9, RRP8, HBS1L, KIN, NUDT14, NOL11, OTULIN, TFAM, GRK4, CDC42EP4, PIGG, ZNF616, ZMYM6, ELAVL4, KCNMA1, CIAPIN1, NRP1, IDH3B, BEAN1, CYTH1, ZNF277, STRIP2, ZNF493, GPATCH2L, IQSEC2, MIGA1, TMEM87A, LRATD1, RINT1, CCDC112, DESI1, ZC3H8, SNAPC5, VAMP4, TRIM24, NVL, KATNBL1, CFP, NDUFAF3, NFXL1, RAB28, ZFP64, FOXP1, PRKAR2B, SHPRH, DPY19L4, LEAP2, PLEKHA3, RBPMS, SLC25A37, AKAP8L, UBQLN4, LMO7, EIPR1, CAB39L, TIAM1, JAKMIP2, VASH2, REPS1, SMARCB1, KDSR, ERICH1, CWC15, H2AZ2, BCAS4, MTRFR, C8orf76, ZNF506, DDX39B, PPIL4, C19orf25, KNDC1, ZSCAN12, CHD2, TMEM8B, NPIPB3, BCKDHB, SREK1, MED6, HIVEP3, KDM5A, RBM4, ZNF124, DPF3, UNK, TBC1D24, LACTB, SULF2, RGS3, KDM5D, ATPAF2, BCL2L13, OSBPL1A, PPIP5K2, KDM2B, PRMT2, GTF3C6, FBXL20, BRWD1, PPM1A, CHRM2, ZNF326, CNTN4, N4BP2, ZNF514, DHX15, UNC80, ITGB1, EIF3E, STRN3, SMIM18, TPST2, MARCHF2, ZNF600, ZNG1F, OPA3, CADM2, TNKS2, ATG10, PALM2AKAP2, SDCCAG8, KANSL1L, ZNF235, TOMM5, NPRL3, POLR3A, RBM19, ANKS1B, RECK, ARV1, NFE2L2, PELO, DHX35, ENOX1, SDHAF4, CNRIP1, CHRNB4, SLC1A6, DENR, RPL36A, C5orf22, UBR4, TYRO3, DST, NAGS, CDC73, TUSC3, ZNF706, THRA, MZF1, ZNF695, CARD8, NUP98, DCUN1D4, ZCCHC17, DHX36, OGG1, BTF3, PCDH17, PIGV, TEX22, ZNF189, SCAF11, CYB5R1, ADGRB3, USP4, QPCTL, FAM13B, PHYHIPL, LEPR, PAAF1, SLC1A5, MRPL37, WRAP73, AKR1E2, ABCG1, DUSP10, PABIR3, NAGK, RO60, RABL6, ASRGL1, TMED8, GMEB1, RBM28, METAP1, COA8, EDA2R, ARL17A, HAPSTR1, CXCL12, ZC2HC1A, MMS22L, TMCO1, PWWP2A, NLGN1, PARD3, PANX1, CARS2, DTNA, RNF103, RRAGD, RNF175, ATP10D, SENP3, JADE1, NOP53, ITFG2, UBAP2L, SKIC3, DMGDH, GFPT1, IFITM10, UGGT1, NSRP1, HEXIM2, CTNNBL1, CUL4A, FBLN1, ZNF71, METTL27, ZZZ3, KLHL12, CENATAC, FUCA2, H2BC5, SYNPO2, DGKQ, POLK, HSD17B7, ELOC, COP1, PDE10A, NMT2, REXO4, KCNT2, U2SURP, PMS1, ERCC8, LETM2, STX8, AUH, PBLD, TCP1, PCMT1, ETFDH, SHISA6, MEMO1, RIC3, ZNF283, RANBP10, ZNF333, NIFK, SNF8, DTYMK, MAPK9, MTMR3, ATG14, FAM149B1, EMC3, IWS1, PAM, SLC13A3, CAPRIN1, TRIM36, DFFB, EMSY, MSRB2, WWOX, RPS3, TXNDC12, ZGRF1, ZNF518A, ALG6, TRIM9, ZNF280D, CCNQ, RDX, DNHD1, CDK10, NOVA1, PHF8, HECTD2, COX15, JMJD1C, GPR158, GRIA4, SUPT5H, CHPT1, SYNCRIP, AKAP9, PPP4R1, HM13, SSR1, CCDC32, RELCH, P2RY6, KIF15, ALG10, DPYD, PDE4B, KCTD9, AKAP17A, CDC16, BAZ2B, SCAF4, MDGA1, NKAIN1, DCUN1D1, CDC37, CFLAR, STPG1, NUP160, EXOSC7, ASCC1, TOR1B, SFMBT1, CYP46A1, BAIAP2, SPAG16, ZNF33B, TMEM14B, CARHSP1, AFF1, SUPV3L1, TSPOAP1, SPIN3, MAPDA, MESD, MAP4K5, TPM1, CARNMT1, TNRC18, KAT14, CDKAL1, CCAR1, NEDD4, LEMD1, DNAJC24, CORIN, ANAPC15, RPL31, ZNF605, NALF1, ARL2, ZNF420, KIAA0513, ZNF439, ZNF222, DISP3, PELI3, IFRD1, MYCBP2, ZNF589, SRP19, SLC22A17, AGBL4, PKIB, AKAP6, ALG13, PSPC1, FLCN, TMEM138, KDM5C, ARMC1, PPP1R12A, VPS8, ZNF43, PIK3R3, GNA12, PHF20, NDUFAF7, ATP8A1, STX17, THOC7, AGAP1, UQCC1, SH3YL1, CDC23, ZNF273, TANK, PIGH, STAU2, BTBD7, BARD1, ARFGAP1, NUP58, SRPK2, SORBS2, RASEF, CDCA7L, CDH6, ZNF627, LY6H, WDR13, MAP3K13, PHF21B, FAM177A1, PLCG1, LYRM4, ARMC8, DUSP11, CSNK1G2, RIC8B, SLC39A3, MMAB, ANKDD1A, MPV17, HDHD2, CSDC2, NRG3, ADGRA3, MYNN, PON2, EIF3M, ZNF142, RABL2A, FNBP1L, DRC8, AP3B2, ERCC4, GLT8D2, ZNRF2, ZFR2, SLC50A1, CLK3, NBEA, MINDY4, RNF214, NDUFV1, RNASEH2B, METTL16, RASA4B, NELL1, TESMIN, CGREF1, PDCD6, TCOF1, ZHX1, GABPB1, SPG7, PHF20L1, SDHAF2, SNRPF, RAD9A, EXTL3, TUG1, PRKX, DIPK1C, PINX1, STARD9, DENND1B, ZNF451, CCDC57, LHPP, MPDZ, MPPED2, SYTL4, HSPBP1, SHB, NMNAT1, NRF1, NPC2, ODF2L, FIP1L1, MCM3AP, USP25, ENPP4, TM2D1, APOLD1, ADAT2, RPGRIP1L, MATCAP2, ACYP2, PRR5L, CCDC28A, UCHL3, SIL1, GINM1, UCP2, BMP2K, CPSF4, POLH, DEAF1, PC, BAHCC1, KMT2E, DHTKD1, MTHFD2L, AMN1, GIGYF2, KLHL29, COX17, ZNF721, IQCH, IFI27L1, HS3ST3B1, KTN1, TMEM131L, FASTKD1, PTPRO, P3H1, GTPBP8, ERLIN2, BIRC6, SGK1, PRMT2IP, ZNF117, SPG21, TTI2, NMNAT2, ZNF713, NAGA, RNF40, NDUFAF6, FIS1, CKMT1A, NCS1, AKAP3, MSANTD4, CHMP3, RCC1, BMAL2, ASAH2, TBCD, NUP42, ANGEL2, CUX1, ARF3, HMGCR, BCAP29, ZNF880, CLN6, ITGA9, ESCO2, ABHD17A, EDRF1, NSD3, EXO5, MATN3, OXR1, BLZF1, SAYSD1, TMOD1, ACTN1, SLC25A36, TARS1, CPED1, BCL7C, GPAM, CHAF1B, FBXL5, WLS, ABAT, PDXK, ZNF646, LMF1, IFT25, SKA3, IGSF1, ZNF714, AKR7A2, SP140L, FUS, FBLN7, CLN5, PRPF38A, HEATR5A, PXK, EXO1, TRAK1, PLEKHB2, METTL6, PARPBP, BCL11A, ERCC1, UXS1, ACTL6B, TMED3, PURG, GTPBP6, FAM193B, SEPTIN10, PPEF1, CRYL1, CARS1, EIF2D, ZBTB7C, SLC29A1, RFT1, MRPL30, NUFIP1, CBS, KRABD4, CSNK2A2, TXNDC9, ZC3H15, TOLLIP, PPP3CB, FAM120A, PDE6D, OBI1, SLC39A10, MGA, FAM89A, ZNF274, TARDBP, CIB2, OLFM1, INTS6, RALGPS1, SLC26A11, NOTCH2NLA, INTS4, SANBR, NRG1, MIPOL1, SUPT3H, CENPQ, MCPH1, NELL2, CBLN2, TRIM32, AP3B1, MINDY1, ORC3, TTC39C, TRAPPC11, UBE2B, NREP, CENPF, ITSN1, KMT5B, DUSP3, STRAP, NPM1, POLR3E, PPP6R3, ADK, EXOC3, URGCP, ZNF169, PCDH11Y, MAP2K2, TET1, EPHA6, MTMR2, LSM6, USP33, STXBP2, WDR4, BOD1L1, CEP41, TSPAN2, AKIRIN1, ZNF638, ATRX, GNPTG, DISP1, MRFAP1L2, PCBP2, PDZD11, VIRMA, FBXO46, POLR2E, RRP15, PPCDC, PRMT7, PIDD1, ACIN1, SELENOS, CEP57, RIPOR2, ABRACL, TUBE1, DCLK1, PARP9, ANKRD42, MVB12B, MTX2, PTPDC1, MBP, NPLOC4, LTBP3, CC2D1A, ZMIZ2, JDP2, PTS, EIF4E2, ABCF1, CEP57L1, ECD, NSD2, COPG2, MEIS3, KRABD3, ACAD8, EBF1, SLC39A13, SFXN1, RGS17, LIPT2, FLRT1, CBR4, MYO19, SHANK1, COQ4, DHRS4L2, EPHA8, WDR20, MNMIP1, TM7SF3, PSMG4, STMP1, TAFA2, MZT1, ASAH2B, POGLUT2, STAM, ZNF91, SFXN5, SUZ12, SH3BGRL2, SMYD2, CECR2, TMLHE, VAMP3, PCDHAC1, PPP2R5C, EMC1, MXRA7, ROR1, VPS13B, AARS1, ZNF774, RDH13, CAPN15, TTC14, VWA5A, SMAD9, DGCR6, CST3, KIAA0319L, LRP8, MMP24OS, CPLANE2, LRRC61, PTGR2, FBXL3, MTA3, PIGQ, MDC1, RPL9, PDE6B, MCRIP2, SLC36A1, N4BP2L1, LRRN1, ZFTRAF1, APBB1, BBS9, FRY, PRPF38B, ADAM22, NUDCD2, PRCD, HMGCLL1, N4BP2L2, TLCD5, NSUN3, ASCC3, RNH1, ICE2, UBE2D3, SF3B2, ANKRD13C, DHRS7, DZIP3, PPWD1, IP6K2, PREP, IL18BP, DYNC2H1, FN3K, THNSL1, SARS1, ADAMTS19, ECI1, RGS12, RBX1, ZNF761, DBF4B, RSRP1, DGKG, ZMAT4, HAUS4, COQ8B, PCDHB14, AMMECR1L, POM121, LRCH1, DNAJC28, CACNG2, NDUFAF5, RPRD1A, SENP1, BDH1, SCCPDH, POLR1D, LTN1, PARG, MKRN1, RAPGEF6, ENTPD6, NAA20, SPTAN1, SLC16A2, TSNAX, VSTM2A, ZNF397, ZNF717, SZT2, ZNF484, GLCE, PPP1R11, ATP9A, MSANTD3, SBF2, BSN, CCDC138, TENT2, CNPY2, LOC102724594, MCAT, ANKRD17, DTNBP1, TMPO, FBXO16, NOP58, MAMSTR, GID8, FAM13A, POFUT3, LTAP1, VRK3, METTL21A, CNOT4, GBA1, DDX56, MOSPD1, SOHLH2, ZNF675, PLPP5, ABHD6, CABIN1, TXNDC16, RETREG1, ZNF536, AMZ2, PECR, UNC5D, LMNA, LIAS, CINP, NDE1, GLOD4, RBP1, PRIMPOL, CCNB1IP1, EIF2AK4, BICD1, SUFU, PVR, ASL, THAP6, CBFA2T3, PCLO, ISL1, P4HA1, PCDHA10, PFKFB2, NSUN4, ZNF678, XPNPEP3, STAR, SEC11C, POLR2M, DCTN4, AFG3L2, GALNS, PHF3, RBM22, EXOG, GLS, ROBO1, RIPPLY2, KCNIP4, GALNT13, COMMD5, PUS7, IFTAP, XRCC5, ELAPOR2, NIF3L1, ABCC5, EPHA5, IDUA, DNAJB6, PLXND1, FAM86B1, INTS12, KIAA2013, BLCAP, TRMU, MAP4, LSG1, PRKAG2, UQCRC2, FAM241A, ZNF19, BKGD, DELE1, SLC11A2, DYNLL2, PRR5, LIG3, GCC1, CHLSN, TIAM2, SPIRE2, ANKRD10, ZNF526, ZMYM4, ZNF75A, ZNF74, LMX1B, SRM, COX19, KIF1B, ABRAXAS2, SYNRG, NOVA2, NCAPG2, XXYLT1, RNF126, SEMA4F, NHSL1, CWC22, C6orf62, DNM1, C9orf72, MLF1, ZNF568, CEP170, PXYLP1, ZNF257, NECAB3, CNOT10, NDOR1, THOC5, NSFL1C, SLC30A5, DENND5B, ZNF561, NAT16, DDX17, BOD1, MBOAT7, ST6GALNAC4, MED19, NOMO3, RBM14-RBM4, SPTLC1, MYRF, PSMD6, WDR27, PDE1B, RXRA, PYCR2, DRC9, INSYN1, QTMAN, ARL5A, SLC22A15, KCNH4, TMCC1, MRPL13, THOC3, RECQL4, IMP4, TAS2R14, CACNA2D1, ZNF320, RASSF1, GGACT, ATL2, COPS8, CHRNB2, CEP135, ATPSCKMT, RPUSD3, SLCO4A1, RRAGB, DHX30, PCM1, POPDC2, SIPA1L2, SOCS6, HDAC10, ZNF623, FAM120C, TMEM201, UBE2I, CDH8, IL1RAP, MAP2K7, ZKSCAN3, MFSD6, PHF14, HS1BP3, HDGFL3, CFAP20, SPRY1, PLCL1, UBAP2, SMARCA2, MATR3, TM2D3, RRP12, ACTR1A, MDH2, PTPRS, SAMD11, PRDM5, RUSC2, MYL6, ZNF708, COA1, TCAIM, TMEM130, FHOD3, PSMC2, ZSCAN9, GPC2, ZNF641, SERPINI2, ACOX3, GRTP1, EXOSC4, CCND3, ZNF768, OBSCN, RWDD1, NPAT, SPINDOC, EARS2, VPS35L, GPR63, GRIK5, APBB2, UPF3A, NDUFS8, CBX2, MKS1, ARL17B, TRPM3, DOCK11, NOL7, CLK4, GSTM4, PPARD, DYRK1B, FAAP20, WDR73, ZFP62, ELMOD2, ZNF157, TRPM7, ICE1, CTSC, CCDC30, TMEM273, BLVRA, LRRTM4, TRPC1, TMEM245, POLG2, RGS9, GPR85, ZNF496, IVD, TLL2, FLAD1, GOSR2, XKR7, PKP4, INSYN2A, TRPM4, SHTN1, NCBP3, TLE1, DHX57, SLC6A15, WTAP, BOC, SLC27A6, SEC61A2, SLC25A29, RPS29, SAMSN1, NUP155, UNC79, GRIN3A, STXBP5, ZNF519, ENPP6, PHKA2, ZNF354C, RNF180, DLGAP3, MYCL, VSIG10, HDAC9, CNIH2, ZNG1E, IKBIP, CRYGS, WDR41, INSIG2, P2RX3, GAA, D2HGDH, PRPS1, TIMELESS, ZNF780A, ZNF133, NNT, NXPE3, BID, ILF3, PDZD7, NEDD8, CERS4, PPP1R1C, TMTC4, SLC16A7, KHK, TMEM181, COX16, GSTM2, PAPOLA, CRTAC1, ARHGAP4, WDR53, UBE2G2, VPS13C, MYO18A, B3GNT5, DIP2A, ECPAS, ZNF66, ADAMTS9, ANGEL1, CEP95, KHDC1, SLC35A3, NUB1, GEMIN5, KIAA1958, INTS11, AS3MT, KIF7, BTN2A1, GGT7, GFM1, MTA1, POU6F1, SURF6, MRPL14, CHEK1, ZBTB24, ZNF738, TRIM4, LARP6, SEZ6, SPTBN1, PEX13, PASK, RANGAP1, DEPDC5, ARHGEF2, ZNF416, SMC1A, SLC43A2, CLCN3, SENP6, NHLRC3, TMEM86B, DACT3, PSMB1, MRPL12, BCCIP, CSNK1G1, NECTIN3, PRMT3, SLC41A3, ZNF852, GOLGA6L9, NIPA2, LRFN1, AP2A1, TMEM74B, RAI1, RARG, TCFL5, ZNF384, HERC3, SNX5, SLAIN1, ZNF875, FXR1, LRCH3, SRD5A1, ZNF737, ZNF789, SRR, DDTL, RAB2B, CIBAR1, NOL10, LMNTD1, CNKSR2, SAMD15, CNTLN, ASB3, SLC25A6, ABCB9, RBM6, SLC9D1, TTLL5, NHEJ1, UEVLD, PI4K2B, FBH1, SUPT16H, FAM120AOS, METTL3, UROS, ZDHHC2, PACRGL, LCORL, ZNF682, SNAP47, ISG20L2, SEPTIN6, HDAC3, PPARA, HES4, APEH, ACTR3B, ZNF718, NBEAL1, TLN1, GALNTL6, SHC1, CAPN5, CD59, PATZ1, ZNF552, LYPD1, ZMYM1, C12orf76, NCALD, MTARC2, FLOT2, SHQ1, GHITM, PCBP4, STON2, ALG11, USP9Y, EIF3C, TTBK1, MFN1, FKBP11, PCNX4, ZNF195, HERC4, SMIM7, FAM162B, ARAF, ZNF669, ZNF697, ZNF667, MORC2, SLC35G1, CKS1B, TRIM58, PPM1K, ANO3, SETD9, EMG1, TIMM10, ABCA5, MCF2L, TIA1, MED23, USP45, ARMCX4, RNF2, CDC5L, MVB12A, SON, FNBP1, CFAP206, LONP2, SCAPER, DDRGK1, DRD2, F8, DNM2, FBXO8, MRPL4, MRPL54, TET2, ZNF529, ARSK, ZFY, MAP7, IRAK4, NFKBIL1, SLC27A4, DPCD, BRD4, LANCL2, CC2D2A, ZNF141, ATG4B, GNL1, ZNF229, CYFIP2, EIF4EBP1, ITGB3BP, RPA3, TMEM268, ZNF17, SLC25A51, SUSD1, BORCS8, FBXO10, ITSN2, ZFP90, KIAA0825, GALT, NHSL2, OLFM3, CHPF2, KLHL18, IFNAR1, FABP7, ZNF350, CENPV, DNAAF5, CASP8, AP1S2, DCAF5, TUBD1, SIAE, CDCA4, NPC1, CCDC88C, GREB1, YLPM1, COPS9, CCT4, GABRB1, ZNF736, SSU72, PAFAH2, KCNQ5, PANK1, SKIC8, DIXDC1, MRPL52, PITX2, NSA2, CCDC40, SRGAP2B, LTO1
Column: 41593_2025_2050_MOESM3_ESM.xlsx-Supplementary_Table_3-gene_name

Genes (82): RAB3GAP1, DUS2, PNISR, WDR86, VSTM4, FANCC, TRNT1, PLXDC2, ST7L, ZNF665, PIGN, APAF1, BCAR3, SPECC1, NADSYN1, SLC9B2, SCFD2, NRP2, GPRASP3, SYNJ2, TRAPPC12, LRRC27, MBNL2, PATJ, SHLD1, MTHFSD, INVS, ABCD2, ZNF611, ARHGAP32, ARHGAP22, PDE4D, ST6GALNAC5, ZNF214, FRMD4B, ARHGAP26, ZNF771, NRSN1, RSF1, ZBTB20, KIF26B, ADARB2, NEK4, PSPH, DLC1, CCDC33, RANBP17, RAI2, ETV5, RILPL1, RBM4, DOCK1, DPP6, MPHOSPH9, ACOT11, MFNG, SRCIN1, GTF2IRD2, ST7, HS6ST3, ENDOV, INPP5A, SERGEF, PHF2, GPR146, RNF144A, STX2, ALK, AOPEP, ASPHD1, PTPRN2, FANCL, ZDHHC24, CSMD2, STMN2, G2E3, ONECUT1, AKT3, COL4A6, DLGAP1, PHF12, PLPBP
Column: 41593_2025_2050_MOESM3_ESM.xlsx-Supplementary_Table_5-gene_name

Genes (107): CTNNA2, WDR33, SLC67A2, BCAR3, HIF1AN, CASD1, SYNJ2, TRPV1, BRD9, ARSA, MARK4, SRBD1, ZNF214, ARHGAP32, SEC22B, DOCK1, HS3ST2, BPNT1, AKT3, INVS, TRAPPC12, HAT1, CAPN7, OPCML, MBNL2, PHF2, SIN3B, PIGN, HECW1, BCL2L11, RAI2, EEFSEC, A4GALT, RBM27, SHLD1, PCDH11X, ATAD1, B4GALT4, CEP76, APPL1, NBPF3, TLX1, FGF9, FRMD4B, CPE, APAF1, ANKRD27, GSDMB, CEP162, AGPAT4, LRRC3B, VSTM4, LRRC27, CAMK2D, G2E3, TMED4, ARID4A, ST6GALNAC5, BRINP2, ADCY8, ZNF865, SEC24B, PATJ, STN1, WSCD2, SCFD2, IFT56, POT1, ACER3, USP31, RAB3GAP1, ZDHHC17, LIPA, ASPHD1, STMN2, PCBP3, DLGAP1, ZRANB2, EPB41L4B, ARHGAP22, CNPY3, RNF144A, PIGX, PLPBP, TAOK3, FAM167A, ETV5, DRAM2, ELK1, NYAP2, GLE1, PDE4D, PTPRN2, DLEU7, CSMD2, MCEE, SIX3, KLF12, PHF12, RSF1, AKAP10, KIF26B, ADARB2, TIMCC, HS6ST3, NEK4, ONECUT1
Column: 41593_2025_2050_MOESM3_ESM.xlsx-Supplementary_Table_6-gene_name

Paper: PMC12586162 (part 1 of 3)
